Paper: PMC5034306
Gene lists read by software from the paper's tables and supplementary files (Rummagene). Names were converted to human gene symbols, whatever the organism studied; row order is not kept.

Column: ncomms12808-s7.xlsx-stress-responsive_mTORC1-Supplementary_Data_6_Selective_loss_of_stress-responsive_mTORC1_regulatory_pathway
Caption: Supplementary Data 6Selective loss of stress-responsive mTORC1 regulatory pathway
Genes (20): AKT1S1 ATG13 DDIT4 DEPTOR HIF1A HIF1AN LAMTOR1 LAMTOR2 LAMTOR3 LAMTOR4 LAMTOR5 MLST8 PDC RB1CC1 RHEB STK11 TSC1 TSC2 ULK1 VHL

Column: ncomms12808-s6.xlsx-oxidation-pathway_peroxisomal-Supplementary_Data_5_Selective_loss_of_peroxisomal_oxidative_pathway
Caption: Supplementary Data 5Selective loss of peroxisomal oxidative pathway
Genes (44): ACAA1 ACAA2 ACOX1 AGPS AGXT2 AMACR DAO DBP DDO EHHADH EPHX1 EPHX2 GNPAT HAAO HACL1 HADH HADHA HADHB MECR MPV17 PAOX PECR PEX1 PEX10 PEX12 PEX13 PEX14 PEX16 PEX19 PEX2 PEX26 PEX3 PEX5 PEX6 PEX7 PHYH PHYHD1 PIPOX PXMP2 PXMP4 SCP2 SLC25A17 TYSND1 XDH

Column: ncomms12808-s6.xlsx-oxidation-pathway_peroxisomal-Unnamed_36
Caption: Supplementary Data 5Selective loss of peroxisomal oxidative pathway
Genes (41): ACAA1 ACAA2 AGPS AGXT AGXT2 AMACR DAO DDO EHHADH EPHX1 EPHX2 GNPAT HACL1 HADH HADHA HADHB HSD17B4 MECR PAOX PECR PEX1 PEX10 PEX12 PEX13 PEX14 PEX16 PEX19 PEX2 PEX26 PEX3 PEX6 PEX7 PHYH PHYHD1 PIPOX PXMP2 PXMP4 SCP2 SLC25A17 TYSND1 XDH
